Paper: PMC5589646
Source: Rummagene, which extracts columns of genes from supplementary tables. Genes are given as human symbols even where the study used another organism, and not in the table's order.

Column: oncotarget-08-55116-s002.docx-0-Gene_Symbol
Caption: down regulated by at least 1.5 fold in samples treated with pre-miR-331-3p (Figure 3A; **Supplementary Table 2**)
Genes (128): ZPR1, ZMYM6, TPP1, RPA2, SLC44A2, COA3, RITA1, HIF1AN, ERBB2, COQ2, IFI6, UGT2B7, H2BC5, TM4SF1, COMMD9, BICD2, DDR1, KIF5C, CLDND1, COPS7A, OMA1, ADAMTS1, VPS25, UBAP1, MYDGF, BEX4, NIN, FTL, UGT2B17, CXCL10, SDC1, CDC42SE1, PPM1F, TTLL12, CMTM7, MT1F, CPSF2, GLB1L2, GMFB, MT2A, AGBL5, HELZ2, TMEM184B, IFIT1, DOLPP1, CCDC127, PLCG1, SERPINI1, WBP4, GRWD1, NCDN, SPON2, RAP2A, NT5C3B, ZNF395, TXLNA, MARCKS, BEX1, AHNAK, RALA, TRIM51, CD24, IER3IP1, VPS26C, ZBTB16, DOHH, DPP9, PRRG2, TAB1, DSEL, VPS4A, STAP2, BEX3, MMADHC, DSC2, ATG16L1, IFI27, WDR55, STX6, GUK1, VIM, PARL, KCNN2, PRCC, SYT4, PCBP4, SMARCC1, P4HB, SLC30A1, B4GALT5, DESI1, BAMBI, CDC42, TRIM48, CTDSP2, ANGPT2, DNAJC14, HIBADH, TMED9, FAM234A, MT1A, PHB2, EFNB2, UGT2B15, BEX2, LAMA1, HMOX1, LRP3, EXOG, AVPI1, PLD3, COA1, RRBP1, TOMM22, MT1G, ST6GALNAC6, LAMP2, YRDC, IL13RA1, DIO3, STX19, AKR1C2, MTF1, FXR2, JUP, CCL5, SMN1, CASP7
